Paper: PMC9130478
Gene lists read by software from the paper's tables and supplementary files (Rummagene). Names were converted to human gene symbols, whatever the organism studied; row order is not kept.

Column: fimmu-13-901166.nxml--Target
Caption: following summarizes the role of miRNAs in regulating macrophages in some chronic diseases ( **Table 2**)  miRNAs regulate macrophage-involved chronic diseasesAkt1CSF-1KLF2PargLCoRABCA1Bcl6CEHNF-κBABCG1 liver X receptor αSOD2IL-10PTENKLF4NDUFA4NadkTHBS1RUNX1TRAF3LRRK2JAK3HBP1COX2TLR 7/8RANKLTLR4GP130LATS1NLRP3SOCS1PPARγTLR4 CXCL2IL-18PKCδ
Genes (21): ABCA1, COXFA4, CSF1, HBP1, IL10, IL18, JAK3, KLF2, KLF4, LATS1, LRRK2, MT-CO2, NLRP3, PTEN, RUNX1, SOCS1, SOD2, THBS1, TLR4, TNFSF11, TRAF3
